Paper: PMC6070260
Source: Rummagene, which extracts columns of genes from supplementary tables. Genes are given as human symbols even where the study used another organism, and not in the table's order.

Column: pone.0201618.s005.xlsx-Sheet1-Supplementary_table_1_Significantly_changed_Cytokine_Chemokines_and_Corresponding_receptors
Caption: model (S4 Fig). Further differential expression analysis revealed significantly expressed cytokines in each model (**S1 Table**)  Significantly changed cytokines, chemokines and corresponding receptors.(XLSX)  Click here for additional data file
Genes (8): IL1RN, IL33R, IL7R, IL12A, IL10, TNFSF10, CSF2RA, TNF

Column: pone.0201618.s005.xlsx-Sheet1-Unnamed_1
Genes (14): CCL5, IL6R, CCL1, TGFBI, CCN2, TNFRSF21, TGFB2, IL12B, IL18R1, IL18BP, IL1RN, CSF2RA, CXCL9, IL1A

Column: pone.0201618.s005.xlsx-Sheet1-Unnamed_2
Genes (32): TNFAIP2, CXCL10, TNFAIP8, CXCL9, IL10, IL18RAP, IL7R, IFNGR1, IFNGR2, IL10RA, CX3CL1, TGFB2, CCR9, TGFBR1, IL6ST, TGFBI, IFNAR1, CCL11, CX3CR1, TGFBR2, IL13RA1, CSF1R, IL18, TNFRSF19, TNFRSF21, CCN2, CXCR4, IL15, CCL1, CSF2RA, IL17RA, IFNAR2

Column: pone.0201618.s005.xlsx-Sheet1-Unnamed_3
Genes (5): IL1R1, IL3RA, CXCL9, IL13RA1, TNFSF10

Column: pone.0201618.s005.xlsx-Sheet1-Unnamed_4
Genes (6): CCR9, IL10, TGFBR2, TNFSF10, IL7R, CXCR4
